Paper: PMC11193351
Gene lists read by software from the paper's tables and supplementary files (Rummagene). Names were converted to human gene symbols, whatever the organism studied; row order is not kept.

Column: fgene-15-1404031.nxml-TABLE_1-Gene
Genes (7): PRKAA1, SHB, FNDC3A, KANK1, PIWIL2, CD74, CUL4A

Column: fgene-15-1404031.nxml-TABLE_2-Gene
Genes (23): SFT2D3, INPP5A, SNX30, SNRPB2, OGG1, GALNTL6, CDK5R2, PPP2R2A, TADA3, FEV, ARHGEF4, VMA22, MFAP3L, TMEM169, XRCC5, SENP2, TUBGCP5, LIMS2, TFCP2, TPO, CATIP, WNT10A, WDR33

Column: fgene-15-1404031.nxml-TABLE_3-Gene
Genes (23): EDRF1, DPYSL4, MTNR1A, KRT2, ITSN1, CAB39L, KRT74, TBC1D32, KRT1, GART, SON, KRT72, ILDR2, OLIG2, HUNK, LAMTOR3, STK32C, DONSON, HECTD4, GBE1, CD2AP, JAKMIP3, ADAMTS5
